Source: Rummagene, which extracts columns of genes from supplementary tables. Genes are given as human symbols even where the study used another organism, and not in the table's order.

Genes (26): ABCA1, ACE2, BCL6, CAPN3, CDKN1C, CLDN18, CYRIA, EBF1, EXOSC8, GATA6, HIF3A, HNRNPAB, ICAM1, IL6R, LDLR, LRRC15, LRRC3C, LRRC4, LRRN2, NECTIN1, PCGF1, PLPPR1, STEAP3, UGT8, ZIK1, ZNF449
Column: pbio.3001959.s016.xlsx-S2-gRNA_gene
Caption: causing only a small increase in ACE2 levels (S2 Fig and S1 Table and **S4 Data**)  Numerical values corresponding to S2 Fig.(XLSX)  Click here for additional data file

Genes (2387): ABCA1, ABCA2, ABCA4, ABCA5, ABCA6, ABCA7, ABCA8, ABCA9, ABCB1, ABCB4, ABCC1, ABCC2, ABCC3, ABCC4, ABCC5, ABCC6, ABCG2, ABCG4, ABCG5, ACE, ACE2, ACHE, ACKR1, ACKR2, ACKR3, ACKR4, ACP2, ACP4, ACVR1, ACVR1B, ACVR1C, ACVR2A, ACVR2B, ACVRL1, ADAM10, ADAM11, ADAM15, ADAM17, ADAM18, ADAM2, ADAM20, ADAM21, ADAM22, ADAM23, ADAM29, ADAM30, ADAM32, ADAM33, ADAM7, ADAM8, ADCY2, ADCY3, ADCY5, ADCY7, ADCY9, ADCYAP1R1, ADGRA1, ADGRA2, ADGRA3, ADGRB1, ADGRB2, ADGRB3, ADGRD1, ADGRD2, ADGRE1, ADGRE2, ADGRE3, ADGRF1, ADGRF3, ADGRF4, ADGRF5, ADGRG1, ADGRG2, ADGRG3, ADGRG4, ADGRG5, ADGRG6, ADGRG7, ADGRL1, ADGRL4, ADIPOR2, ADORA1, ADORA2A, ADORA2B, ADORA3, ADRA1A, ADRA1B, ADRA1D, ADRA2A, ADRA2B, ADRA2C, ADRB1, ADRB2, ADRB3, AGER, AGPAT2, AGRN, AGTR1, AGTR2, AJAP1, ALCAM, ALK, ALPG, ALPI, ALPL, ALPP, AMHR2, AMIGO1, AMIGO2, AMIGO3, AMN, AMOT, ANKH, ANO1, ANO2, ANO5, ANO6, ANO7, ANO9, ANPEP, ANTXR2, ANTXRL, AOC3, APCDD1, APLNR, APLP1, APLP2, APMAP, APP, AQP1, AQP10, AQP2, AQP3, AQP4, AQP5, AQP8, AQP9, AREG, ARMH4, ART1, ART3, ART4, ASGR1, ASGR2, ASIC1, ASIC5, ASTN1, ATG9A, ATL3, ATP10D, ATP13A1, ATP13A2, ATP13A3, ATP13A5, ATP1A1, ATP1A2, ATP1A3, ATP1B1, ATP1B2, ATP1B3, ATP1B4, ATP2B1, ATP2B2, ATP2B3, ATP2B4, ATP2C2, ATP4B, ATP6AP1, ATP6AP2, ATP6V0A1, ATP6V0A2, ATP6V0C, ATP8A2, ATRN, ATRNL1, AVPR1A, AVPR1B, AVPR2, AXL, B3GAT1, B3GNT2, BACE1, BACE2, BAMBI, BCAM, BCAN, BDKRB1, BDKRB2, BEST2, BEST4, BMPR1A, BMPR1B, BMPR2, BOC, BPNT2, BRI3BP, BRS3, BSCL2, BSG, BST1, BST2, BTC, BTLA, BTN1A1, BTN2A1, BTN2A2, BTN3A1, BTN3A2, BTN3A3, BTNL2, BTNL3, BTNL8, BTNL9, C11orf24, C11orf87, C14orf132, C19orf18, C1orf159, C3AR1, C5AR1, C5AR2, C5orf15, CA12, CA14, CA4, CA9, CACNA1C, CACNA1E, CACNA1I, CACNA2D1, CACNA2D2, CACNA2D3, CACNA2D4, CACNG1, CACNG2, CACNG3, CACNG4, CACNG5, CACNG6, CACNG7, CACNG8, CADM1, CADM2, CADM3, CADM4, CALCR, CALCRL, CALHM2, CALHM5, CALN1, CALY, CANT1, CANX, CASD1, CASR, CATSPERD, CATSPERG, CAV3, CBARP, CCDC107, CCDC47, CCKAR, CCKBR, CCR1, CCR10, CCR2, CCR3, CCR4, CCR5, CCR7, CCR8, CCR9, CCRL2, CD101, CD109, CD14, CD151, CD160, CD163L1, CD164, CD164L2, CD177, CD180, CD19, CD1B, CD1C, CD1D, CD1E, CD2, CD200, CD200R1, CD200R1L, CD207, CD209, CD22, CD226, CD24, CD244, CD247, CD248, CD27, CD274, CD276, CD28, CD300A, CD300C, CD300E, CD300LB, CD300LD, CD300LF, CD300LG, CD302, CD320, CD33, CD34, CD36, CD37, CD38, CD3D, CD3E, CD3G, CD4, CD40, CD40LG, CD44, CD46, CD47, CD5, CD52, CD53, CD55, CD58, CD6, CD63, CD68, CD69, CD7, CD70, CD72, CD74, CD79A, CD79B, CD80, CD81, CD82, CD83, CD84, CD86, CD8A, CD9, CD93, CD96, CD99, CD99L2, CDC50A, CDC50B, CDCP1, CDH1, CDH11, CDH12, CDH15, CDH16, CDH17, CDH18, CDH19, CDH2, CDH20, CDH22, CDH24, CDH26, CDH3, CDH4, CDH5, CDH6, CDH7, CDH8, CDHR2, CDHR3, CDHR5, CDIPT, CDON, CEACAM1, CEACAM19, CEACAM20, CEACAM21, CEACAM3, CEACAM4, CEACAM5, CEACAM7, CEACAM8, CELSR1, CELSR2, CELSR3, CEMIP2, CFC1, CHL1, CHODL, CHRM1, CHRM2, CHRM3, CHRM4, CHRM5, CHRNA1, CHRNA10, CHRNA2, CHRNA3, CHRNA4, CHRNA5, CHRNA6, CHRNA7, CHRNA9, CHRNB1, CHRNB2, CHRNB3, CHRNB4, CHRND, CHRNE, CHRNG, CHST12, CLCA2, CLCA4, CLCC1, CLCN2, CLCN5, CLCNKB, CLDN1, CLDN10, CLDN11, CLDN12, CLDN15, CLDN16, CLDN18, CLDN19, CLDN2, CLDN20, CLDN22, CLDN23, CLDN24, CLDN3, CLDN4, CLDN6, CLDN7, CLDN8, CLDN9, CLDND1, CLEC10A, CLEC12A, CLEC12B, CLEC14A, CLEC17A, CLEC1A, CLEC1B, CLEC2A, CLEC2D, CLEC4C, CLEC4D, CLEC4G, CLEC4M, CLEC5A, CLEC7A, CLEC9A, CLMP, CLPTM1, CLPTM1L, CLRN1, CLSTN1, CLSTN2, CLSTN3, CLTRN, CMKLR1, CMKLR2, CMTM4, CMTM7, CNNM1, CNNM2, CNNM3, CNNM4, CNR1, CNR2, CNTFR, CNTN1, CNTN2, CNTN3, CNTN4, CNTN5, CNTN6, CNTNAP1, CNTNAP2, CNTNAP3, CNTNAP3B, CNTNAP4, CNTNAP5, COLEC12, CORIN, CPD, CPM, CR1, CR2, CRB1, CRB3, CRELD1, CRHR1, CRHR2, CRIM1, CRIPTO, CRLF1, CRTAM, CSF1, CSF1R, CSF2RA, CSF2RB, CSF3R, CSMD1, CSPG4, CSPG5, CTNS, CUZD1, CX3CL1, CX3CR1, CXADR, CXCL16, CXCR1, CXCR2, CXCR3, CXCR4, CXCR5, CXCR6, CYBB, CYBRD1, CYSLTR1, CYSLTR2, CYYR1, DAGLA, DAGLB, DCBLD1, DCBLD2, DCC, DCHS2, DCSTAMP, DCT, DDOST, DDR1, DDR2, DGCR2, DHCR24, DHRS7, DISP2, DISP3, DLK1, DLK2, DLL1, DLL3, DLL4, DNER, DPEP1, DPEP2, DPEP3, DPP10, DPP4, DPP6, DRD1, DRD2, DRD3, DRD5, DSC1, DSC2, DSC3, DSCAM, DSCAML1, DSG2, DSG3, DSG4, DUOX1, DUOX2, DUOXA1, DYNAP, DYSF, EBP, ECE1, ECSCR, EDA, EDA2R, EDAR, EDNRA, EDNRB, EFNA1, EFNA2, EFNA3, EFNA4, EFNA5, EFNB1, EFNB2, EFNB3, EGF, EGFR, ELAPOR1, ELAPOR2, ELFN1, ELFN2, EMB, EMC1, EMCN, EMP1, EMP2, EMP3, ENG, ENPEP, ENPP1, ENPP3, ENPP4, ENPP5, ENPP6, ENPP7, ENTPD1, ENTPD2, ENTPD3, ENTPD7, ENTREP1, ENTREP3, EPCAM, EPGN, EPHA1, EPHA10, EPHA2, EPHA3, EPHA4, EPHA5, EPHA6, EPHA7, EPHA8, EPHB3, EPHB4, EPHB6, EPOR, EQTN, ERBB2, ERBB3, ERBB4, EREG, ERMAP, ERVFRD-1, ERVW-1, ESAM, ESYT3, EVA1A, EVA1B, EVA1C, EVI2A, EVI2B, EXTL2, EXTL3, F11R, F2R, F2RL1, F2RL2, F2RL3, F3, FAIM2, FAM171A1, FAM171A2, FAM174A, FAM174B, FAM187A, FAM187B, FAM209A, FAM209B, FAM234A, FAM234B, FAP, FAS, FASLG, FCAR, FCER1A, FCER1G, FCER2, FCGR1A, FCGR2A, FCGR2B, FCGR2C, FCGR3A, FCGR3B, FCGRT, FCMR, FCRL1, FCRL2, FCRL3, FCRL4, FCRL5, FCRL6, FFAR1, FFAR2, FFAR3, FFAR4, FGFR1, FGFR2, FGFR3, FGFR4, FGFRL1, FIBCD1, FKBP11, FKRP, FLRT1, FLRT2, FLRT3, FLT3, FLT3LG, FLT4, FLVCR1, FLVCR2, FNDC10, FNDC4, FNDC9, FOLH1, FOLR1, FOLR2, FPR2, FPR3, FREM2, FRRS1, FSHR, FURIN, FUT3, FUT4, FXYD1, FXYD3, FXYD4, FXYD5, FXYD6, FZD1, FZD10, FZD2, FZD4, FZD5, FZD6, FZD7, FZD8, FZD9, GABBR1, GABBR2, GABRA1, GABRA2, GABRA3, GABRA4, GABRA5, GABRA6, GABRB1, GABRB2, GABRB3, GABRD, GABRE, GABRG1, GABRG2, GABRG3, GABRP, GABRQ, GABRR1, GABRR2, GALNT1, GALR1, GALR2, GALR3, GAS1, GCGR, GDPD2, GDPD5, GFRA1, GFRA2, GFRA3, GFRA4, GFRAL, GGT1, GGT7, GHR, GHRHR, GHSR, GINM1, GIPR, GJA1, GJA3, GJA4, GJB1, GJB2, GJB3, GJB4, GJB5, GJB6, GJB7, GJC1, GJC2, GJC3, GJD2, GLG1, GLIPR1, GLMP, GLP1R, GLP2R, GLRA1, GLRA2, GLRA3, GLRB, GML, GNPTAB, GNRHR, GOLIM4, GOLM2, GP1BA, GP1BB, GP2, GP5, GP6, GP9, GPA33, GPAT4, GPBAR1, GPC1, GPC2, GPC3, GPC4, GPC5, GPC6, GPER1, GPIHBP1, GPM6A, GPM6B, GPNMB, GPR101, GPR107, GPR108, GPR119, GPR12, GPR132, GPR137, GPR137B, GPR139, GPR141, GPR142, GPR143, GPR146, GPR148, GPR149, GPR15, GPR150, GPR151, GPR152, GPR153, GPR155, GPR156, GPR157, GPR158, GPR160, GPR161, GPR162, GPR17, GPR171, GPR173, GPR174, GPR176, GPR179, GPR18, GPR180, GPR183, GPR20, GPR21, GPR22, GPR25, GPR26, GPR27, GPR3, GPR31, GPR32, GPR33, GPR34, GPR35, GPR37, GPR37L1, GPR39, GPR4, GPR42, GPR45, GPR50, GPR52, GPR55, GPR6, GPR61, GPR62, GPR63, GPR65, GPR68, GPR75, GPR78, GPR82, GPR83, GPR84, GPR85, GPR87, GPR88, GPRC5B, GPRC5C, GPRC5D, GPRC6A, GRAMD1A, GRAMD1C, GRIA1, GRIA2, GRIA3, GRID1, GRID2, GRIK1, GRIK2, GRIK3, GRIK4, GRIK5, GRIN1, GRIN2A, GRIN2C, GRIN2D, GRIN3A, GRIN3B, GRM1, GRM2, GRM3, GRM4, GRM5, GRM6, GRM7, GRM8, GRPR, GUCY2C, GUCY2D, GUCY2F, GYPA, GYPB, GYPC, GYPE, HAS1, HAVCR1, HAVCR2, HBEGF, HCAR1, HCAR2, HCAR3, HCRTR1, HCRTR2, HCST, HEG1, HEPACAM, HEPACAM2, HFE, HHIP, HHLA2, HJV, HLA-E, HLA-F, HLA-G, HRH1, HRH2, HRH3, HRH4, HTR1A, HTR1B, HTR1D, HTR1F, HTR2A, HTR2B, HTR2C, HTR3A, HTR3B, HTR3C, HTR4, HTR5A, HTR6, HTR7, HYAL2, ICAM1, ICAM2, ICAM3, ICAM4, ICAM5, ICOS, ICOSLG, IFITM1, IFNAR1, IFNAR2, IFNGR1, IFNGR2, IFNLR1, IGDCC3, IGDCC4, IGF1R, IGF2R, IGFLR1, IGSF1, IGSF11, IGSF23, IGSF3, IGSF5, IGSF6, IGSF8, IGSF9, IGSF9B, IL10RA, IL10RB, IL11RA, IL12RB1, IL12RB2, IL13RA1, IL13RA2, IL15RA, IL17RA, IL17RB, IL17RC, IL17RD, IL17RE, IL18R1, IL18RAP, IL1R2, IL1RAP, IL1RAPL1, IL1RAPL2, IL20RA, IL20RB, IL21R, IL22RA1, IL22RA2, IL23R, IL27RA, IL2RA, IL2RB, IL2RG, IL31RA, IL33R, IL36R, IL3RA, IL4R, IL5RA, IL6R, IL6ST, IL7R, IL9R, ILDR1, ILDR2, INSR, INSRR, ISLR2, ITFG1, ITGA1, ITGA10, ITGA11, ITGA2, ITGA2B, ITGA3, ITGA4, ITGA5, ITGA6, ITGA7, ITGA8, ITGA9, ITGAD, ITGAE, ITGAL, ITGAM, ITGAV, ITGAX, ITGB1, ITGB2, ITGB3, ITGB4, ITGB5, ITGB6, ITGB7, ITGB8, ITLN1, ITM2B, ITM2C, ITPRIPL1, ITPRIPL2, IZUMO1, IZUMO1R, IZUMO3, JAG1, JAG2, JAM2, JAM3, JAML, JTB, KCNA3, KCNB2, KCNC2, KCNE1, KCNE3, KCNE5, KCNG4, KCNH2, KCNH8, KCNJ12, KCNJ15, KCNJ3, KCNJ4, KCNK13, KCNK17, KCNK18, KCNK5, KCNK6, KCNK7, KCNMB1, KCNMB2, KCNMB3, KCNMB4, KCNN4, KCNS1, KCNS3, KCNU1, KCNV2, KDR, KEL, KIAA0319, KIAA0319L, KIAA1549, KIAA2013, KIDINS220, KIR2DL1, KIR2DL2, KIR2DL3, KIR2DL4, KIR2DL5A, KIR2DL5B, KIR2DS1, KIR2DS2, KIR2DS3, KIR2DS4, KIR2DS5, KIR3DL1, KIR3DL2, KIR3DL3, KIR3DS1, KIRREL1, KIRREL2, KIRREL3, KISS1R, KIT, KITLG, KL, KLRB1, KLRC1, KLRC2, KLRC3, KLRD1, KLRF1, KLRF2, KLRG1, KLRK1, KREMEN1, KREMEN2, L1CAM, LAG3, LAIR1, LAMP1, LAMP2, LAMP3, LAMP5, LAPTM4A, LAX1, LAYN, LCT, LCTL, LDLR, LDLRAD2, LDLRAD3, LEPR, LEPROT, LGR4, LGR5, LHCGR, LHFPL1, LHFPL4, LHFPL5, LHFPL6, LHFPL7, LIFR, LILRA1, LILRA2, LILRA4, LILRA5, LILRA6, LILRB1, LILRB2, LILRB3, LILRB4, LILRB5, LIM2, LINGO1, LINGO2, LINGO3, LINGO4, LMAN1, LMAN2, LMAN2L, LMBR1, LMBR1L, LMBRD1, LMBRD2, LMF2, LNPEP, LPAR1, LPAR2, LPAR3, LPAR4, LPAR5, LPAR6, LPL, LRFN1, LRFN2, LRFN3, LRFN4, LRFN5, LRIG1, LRIG2, LRIG3, LRIT1, LRIT2, LRP1, LRP10, LRP11, LRP12, LRP3, LRP4, LRP5, LRP8, LRRC15, LRRC19, LRRC24, LRRC25, LRRC26, LRRC3, LRRC32, LRRC37A, LRRC37A2, LRRC37A3, LRRC37B, LRRC3B, LRRC3C, LRRC4, LRRC4B, LRRC4C, LRRC52, LRRC53, LRRC70, LRRC8A, LRRC8B, LRRC8C, LRRN1, LRRN2, LRRN3, LRRN4, LRRN4CL, LRRTM1, LRRTM2, LRRTM3, LRRTM4, LRTM1, LRTM2, LSAMP, LSMEM1, LSR, LTB, LTB4R, LTB4R2, LTBR, LTK, LY6D, LY6E, LY6G6C, LY6G6D, LY6G6F, LY6H, LY6K, LY75, LY9, LYNX1, LYPD1, LYPD2, LYPD3, LYPD4, LYPD6B, LYPD8, LYSMD3, LYVE1, M6PR, MADCAM1, MAG, MAGT1, MAMDC4, MAN2A1, MANSC1, MANSC4, MAS1, MAS1L, MC1R, MC2R, MC3R, MC4R, MC5R, MCAM, MCEMP1, MCHR1, MCHR2, MCOLN1, MDGA1, MDGA2, MEGF10, MEGF11, MEGF8, MEGF9, MEP1A, MEP1B, MET, MFAP3, MFAP3L, MFRP, MFSD11, MFSD12, MFSD2A, MFSD8, MGAT5, MIA3, MICA, MICB, MILR1, MIMS2, MIP, MLEC, MLNR, MME, MMEL1, MMGT1, MMP14, MMP15, MMP17, MMP23B, MMP24, MMP25, MOG, MOXD1, MPEG1, MPL, MPZ, MPZL1, MPZL2, MPZL3, MR1, MRC1, MRC2, MRGPRD, MRGPRE, MRGPRF, MRGPRG, MRGPRX1, MRGPRX2, MRGPRX3, MRGPRX4, MS4A1, MS4A18, MS4A4E, MS4A6A, MSLN, MSR1, MST1R, MTCL3, MTNR1A, MTNR1B, MUC13, MUC15, MUC21, MUC4, MUSK, MXRA8, MYADM, MYADML2, MYOF, MYORG, NAALADL1, NAALADL2, NAGPA, NCAM1, NCAM2, NCKAP1L, NCLN, NCMAP, NCR1, NCR2, NCR3, NCR3LG1, NCSTN, NECTIN1, NECTIN3, NECTIN4, NEGR1, NEO1, NETO1, NETO2, NFAM1, NFASC, NGFR, NIPAL1, NIPAL2, NIPAL3, NKAIN1, NKAIN2, NKAIN3, NLGN1, NLGN2, NLGN3, NLGN4X, NLGN4Y, NMBR, NMUR1, NMUR2, NOMO2, NOMO3, NOTCH2, NOTCH3, NOTCH4, NOX4, NPBWR1, NPBWR2, NPC1, NPC1L1, NPDC1, NPFFR1, NPFFR2, NPHS1, NPR1, NPR3, NPSR1, NPTN, NPY1R, NPY2R, NPY4R, NPY5R, NRCAM, NRG1, NRG2, NRG3, NRG4, NRN1, NRN1L, NRP1, NRP2, NRROS, NRXN1, NRXN2, NT5E, NTM, NTNG1, NTNG2, NTRK1, NTRK2, NTRK3, NTSR1, NTSR2, NUP210, OCLN, ODR4, OLR1, OMG, OPALIN, OPCML, OPRD1, OPRK1, OPRL1, OPRM1, OR2A4, OSCAR, OSTM1, OTOA, OTOP1, OTOP2, OXER1, OXGR1, OXTR, P2RX1, P2RX2, P2RX3, P2RX4, P2RX6, P2RX7, P2RY10, P2RY11, P2RY12, P2RY13, P2RY14, P2RY2, P2RY4, P2RY6, P2RY8, PACC1, PAM, PANX1, PANX2, PAQR8, PARD3, PARM1, PCDH1, PCDH10, PCDH11X, PCDH11Y, PCDH12, PCDH15, PCDH17, PCDH18, PCDH20, PCDH7, PCDH8, PCDH9, PCDHA1, PCDHA11, PCDHA12, PCDHA13, PCDHA2, PCDHA3, PCDHA4, PCDHA5, PCDHA6, PCDHA7, PCDHA8, PCDHA9, PCDHAC2, PCDHB1, PCDHB10, PCDHB11, PCDHB13, PCDHB15, PCDHB16, PCDHB2, PCDHB3, PCDHB4, PCDHB5, PCDHB6, PCDHB7, PCDHB8, PCDHB9, PCDHGA1, PCDHGA10, PCDHGA12, PCDHGA2, PCDHGA3, PCDHGA4, PCDHGA5, PCDHGA7, PCDHGA8, PCDHGA9, PCDHGB1, PCDHGB2, PCDHGB3, PCDHGB4, PCDHGB5, PCDHGB6, PCDHGB7, PCDHGC3, PCDHGC4, PCDHGC5, PCNX1, PDCD1, PDGFRA, PDGFRB, PDPN, PEAR1, PECAM1, PGAP6, PGRMC2, PHEX, PI16, PIANP, PIEZO1, PIGG, PIGR, PIGS, PIGT, PIK3IP1, PILRA, PILRB, PKD1L1, PKD1L2, PKD1L3, PKD2, PKD2L1, PKD2L2, PLA2R1, PLAUR, PLD3, PLEKHG4B, PLET1, PLP1, PLP2, PLPP1, PLPP2, PLPP3, PLPPR1, PLPPR4, PLPPR5, PLVAP, PLXDC1, PLXDC2, PLXNA2, PLXNA3, PLXNA4, PLXNB1, PLXNB2, PLXNB3, PLXNC1, PLXND1, PMEL, PMEPA1, PODXL, PODXL2, POPDC1, PRIMA1, PRLHR, PRLR, PRND, PRNP, PROCR, PROKR1, PROKR2, PROM1, PROM2, PRRG1, PRRG3, PRRG4, PRRT3, PRSS21, PRSS41, PRTG, PSCA, PSEN1, PSEN2, PTAFR, PTCH1, PTCHD1, PTCHD4, PTCRA, PTGDR, PTGDR2, PTGER1, PTGER2, PTGER3, PTGER4, PTGFR, PTGIR, PTH1R, PTH2R, PTK7, PTPRA, PTPRB, PTPRCAP, PTPRD, PTPRG, PTPRH, PTPRJ, PTPRK, PTPRM, PTPRN, PTPRQ, PTPRS, PTPRT, PTPRU, PTPRZ1, PTTG1IP, PVR, QRFPR, QSOX1, QSOX2, RAET1L, RAMP1, RAMP2, RAMP3, RECK, REEP5, RELL1, RELT, RET, RHAG, RHBDF2, RHCE, RHCG, RHD, RNF13, RNF130, RNF145, RNF148, RNF149, RNF150, RNF43, RNFT1, ROBO1, ROBO2, ROBO3, ROM1, ROR1, ROR2, ROS1, RPN1, RPN2, RPRM, RPRML, RTN4R, RTN4RL1, RTN4RL2, RXFP1, RXFP2, RXFP3, RXFP4, RYK, S1PR1, S1PR2, S1PR3, S1PR4, S1PR5, SCAMP1, SCAMP4, SCARA5, SCARB1, SCARB2, SCARF1, SCARF2, SCN10A, SCN2B, SCN3A, SCN3B, SCN4A, SCN5A, SCN7A, SCN8A, SCN9A, SCNN1A, SCNN1B, SCNN1D, SCNN1G, SCTR, SDC2, SDC3, SDC4, SDK1, SDK2, SEC22B, SEL1L3, SELE, SELL, SELP, SELPLG, SEMA4A, SEMA4B, SEMA4C, SEMA4D, SEMA4F, SEMA4G, SEMA5A, SEMA5B, SEMA6A, SEMA6B, SEMA6C, SEMA6D, SEMA7A, SERINC1, SERINC2, SERINC3, SERINC4, SERINC5, SEZ6, SEZ6L, SEZ6L2, SGCA, SGCB, SGCD, SGCE, SGCZ, SHISA4, SIDT1, SIDT2, SIGIRR, SIGLEC1, SIGLEC10, SIGLEC11, SIGLEC12, SIGLEC14, SIGLEC15, SIGLEC16, SIGLEC5, SIGLEC6, SIGLEC7, SIGLEC8, SIGLEC9, SIRPA, SIRPB1, SIRPB2, SIRPG, SIT1, SLAMF1, SLAMF6, SLAMF7, SLAMF8, SLAMF9, SLC10A1, SLC10A2, SLC10A3, SLC10A4, SLC10A5, SLC10A6, SLC11A1, SLC11A2, SLC12A1, SLC12A2, SLC12A3, SLC12A4, SLC12A5, SLC12A6, SLC12A7, SLC12A8, SLC12A9, SLC13A1, SLC13A2, SLC13A3, SLC13A4, SLC14A1, SLC14A2, SLC15A1, SLC15A2, SLC15A3, SLC15A4, SLC16A1, SLC16A10, SLC16A12, SLC16A14, SLC16A2, SLC16A3, SLC16A4, SLC16A5, SLC16A6, SLC16A7, SLC16A8, SLC16A9, SLC17A1, SLC17A5, SLC17A6, SLC17A7, SLC17A8, SLC17A9, SLC18A2, SLC19A1, SLC19A2, SLC19A3, SLC1A1, SLC1A2, SLC1A3, SLC1A4, SLC1A5, SLC1A6, SLC1A7, SLC20A2, SLC22A1, SLC22A11, SLC22A12, SLC22A13, SLC22A14, SLC22A15, SLC22A16, SLC22A17, SLC22A2, SLC22A23, SLC22A25, SLC22A3, SLC22A4, SLC22A5, SLC22A6, SLC22A7, SLC22A8, SLC22A9, SLC23A1, SLC23A2, SLC23A3, SLC24A1, SLC24A2, SLC24A3, SLC24A4, SLC24A5, SLC26A1, SLC26A2, SLC26A3, SLC26A4, SLC26A5, SLC26A6, SLC26A8, SLC26A9, SLC27A4, SLC28A1, SLC28A2, SLC28A3, SLC29A1, SLC29A2, SLC29A4, SLC2A1, SLC2A10, SLC2A11, SLC2A12, SLC2A13, SLC2A14, SLC2A2, SLC2A3, SLC2A4, SLC2A6, SLC2A7, SLC2A8, SLC2A9, SLC30A1, SLC31A1, SLC31A2, SLC32A1, SLC33A1, SLC34A1, SLC34A2, SLC34A3, SLC35F5, SLC35G2, SLC36A1, SLC36A2, SLC36A3, SLC36A4, SLC37A1, SLC37A2, SLC37A3, SLC38A1, SLC38A12, SLC38A2, SLC38A5, SLC38A6, SLC38A9, SLC39A10, SLC39A12, SLC39A14, SLC39A2, SLC39A4, SLC39A5, SLC39A6, SLC39A8, SLC39A9, SLC3A1, SLC3A2, SLC40A1, SLC41A1, SLC41A2, SLC41A3, SLC43A1, SLC43A2, SLC43A3, SLC44A1, SLC44A2, SLC44A3, SLC44A4, SLC44A5, SLC46A1, SLC46A2, SLC46A3, SLC47A1, SLC49A3, SLC4A1, SLC4A10, SLC4A2, SLC4A5, SLC4A8, SLC52A1, SLC52A2, SLC52A3, SLC5A1, SLC5A10, SLC5A11, SLC5A12, SLC5A2, SLC5A3, SLC5A4, SLC5A5, SLC5A6, SLC5A7, SLC5A8, SLC5A9, SLC60A1, SLC61A1, SLC6A1, SLC6A11, SLC6A12, SLC6A13, SLC6A14, SLC6A15, SLC6A16, SLC6A17, SLC6A18, SLC6A19, SLC6A2, SLC6A20, SLC6A3, SLC6A5, SLC6A6, SLC6A7, SLC6A8, SLC6A9, SLC71A1, SLC7A1, SLC7A10, SLC7A14, SLC7A2, SLC7A3, SLC7A4, SLC7A5, SLC7A6, SLC7A9, SLC8A1, SLC8A2, SLC8A3, SLC8B1, SLC9A1, SLC9A2, SLC9A3, SLC9A4, SLC9A7, SLC9A9, SLC9D1, SLCO1A2, SLCO1B1, SLCO1B3, SLCO1C1, SLCO2B1, SLCO3A1, SLCO4A1, SLCO4C1, SLCO5A1, SLCO6A1, SLITRK1, SLITRK2, SLITRK3, SLITRK4, SLITRK5, SLITRK6, SMO, SMPD2, SORCS1, SORCS2, SORCS3, SORL1, SORT1, SPACA1, SPACA4, SPAM1, SPINT2, SPN, SPPL2A, SPPL2B, SPPL2C, SPRN, SRPRB, SSPN, SSR1, SSR2, SSR3, SSR4, SSTR1, SSTR2, SSTR3, SSTR4, SSTR5, ST14, ST3GAL1, ST3GAL4, ST3GAL5, STAB1, STAB2, STEAP4, STIM1, STIMATE, STS, STT3A, STT3B, STX4, SUCNR1, SUN2, SUSD1, SUSD2, SUSD3, SUSD4, SUSD5, SUSD6, SV2A, SV2B, SV2C, SVOPL, SYNGR3, SYNPR, SYP, SYPL1, SYT8, TAAR1, TAAR5, TAAR6, TAAR8, TAAR9, TACR1, TACR2, TACR3, TACSTD2, TAPBP, TAPBPL, TARM1, TBXA2R, TCIRG1, TCTN2, TCTN3, TECTA, TECTB, TEK, TENM1, TENM2, TENM4, TEX101, TFRC, TGFA, TGFBR1, TGFBR2, TGFBR3, TGOLN2, THBD, THSD1, THSD7A, THSD7B, THY1, TIE1, TIGIT, TIMD4, TLCD1, TLCD4, TLR1, TLR10, TLR2, TLR3, TLR4, TLR5, TLR6, TLR7, TLR8, TLR9, TM2D1, TM2D2, TM2D3, TM4SF1, TM4SF18, TM4SF20, TM4SF4, TM4SF5, TM7SF3, TM9SF1, TM9SF2, TM9SF3, TM9SF4, TMBIM1, TMC5, TMC7, TMED1, TMED10, TMED2, TMED4, TMED7, TMED9, TMEFF1, TMEFF2, TMEM101, TMEM106A, TMEM106B, TMEM109, TMEM114, TMEM116, TMEM123, TMEM131, TMEM131L, TMEM132A, TMEM132B, TMEM132C, TMEM132D, TMEM132E, TMEM139, TMEM140, TMEM141, TMEM145, TMEM154, TMEM156, TMEM158, TMEM161A, TMEM164, TMEM171, TMEM178A, TMEM179B, TMEM181, TMEM182, TMEM183A, TMEM190, TMEM200B, TMEM200C, TMEM204, TMEM207, TMEM217, TMEM219, TMEM222, TMEM225, TMEM231, TMEM248, TMEM25, TMEM254, TMEM255A, TMEM255B, TMEM256, TMEM258, TMEM259, TMEM26, TMEM268, TMEM35B, TMEM37, TMEM41A, TMEM52, TMEM59, TMEM62, TMEM63A, TMEM63B, TMEM63C, TMEM67, TMEM81, TMEM87A, TMEM8B, TMEM9, TMEM92, TMEM94, TMEM95, TMEM9B, TMIE, TMIGD1, TMIGD2, TMPRSS11B, TMPRSS12, TMPRSS13, TMPRSS15, TMPRSS2, TMPRSS5, TMPRSS6, TMX1, TMX2, TMX3, TMX4, TNFRSF10A, TNFRSF10B, TNFRSF10C, TNFRSF10D, TNFRSF11A, TNFRSF12A, TNFRSF13B, TNFRSF13C, TNFRSF14, TNFRSF17, TNFRSF18, TNFRSF19, TNFRSF1B, TNFRSF21, TNFRSF25, TNFRSF4, TNFRSF8, TNFRSF9, TNFSF10, TNFSF11, TNFSF13B, TNFSF14, TNFSF15, TNFSF18, TNFSF4, TNFSF8, TOR1AIP1, TOR1AIP2, TP53I13, TPBG, TPBGL, TPCN1, TPO, TPRA1, TPSG1, TPTE, TREH, TREM1, TREM2, TREML1, TREML2, TRHDE, TRHR, TRIL, TRPC6, TRPV2, TRPV3, TRPV4, TRPV5, TRPV6, TSHR, TSPAN1, TSPAN11, TSPAN13, TSPAN14, TSPAN15, TSPAN17, TSPAN18, TSPAN2, TSPAN3, TSPAN31, TSPAN33, TSPAN4, TSPAN5, TSPAN6, TSPAN7, TSPAN8, TSPAN9, TTYH1, TTYH2, TTYH3, TUSC3, TXNDC15, TYR, TYRO3, TYROBP, TYRP1, UGT1A9, UGT8, ULBP1, ULBP2, ULBP3, UMOD, UMODL1, UNC5A, UNC5B, UNC5C, UNC5D, UNC93A, UPK1A, UPK1B, UPK2, UPK3A, UPK3B, UPK3BL1, UTS2R, VAMP5, VANGL1, VASN, VCAM1, VDAC1, VIPR1, VLDLR, VN1R2, VN1R4, VNN1, VNN2, VSIG1, VSIG10, VSIG10L, VSIG2, VSIG4, VSIG8, VSIR, VSTM1, VSTM4, VSTM5, VTCN1, WLS, XCR1, XG, XK, XKR3, XPNPEP2, YIPF4, ZACN, ZAN, ZDHHC20, ZDHHC5, ZFYVE27, ZNRF4, ZP1, ZP2, ZP4, ZPLD1
Column: pbio.3001959.s013.xlsx-S1-gene
Caption: SARS-CoV-2 spike extracellular domain, and binding was measured by flow cytometry (S1 Fig and **S1 Data**)  Numerical values corresponding to S1 Fig.(XLSX)  Click here for additional data file

Paper: PMC9897555
